Paper: PMC5872774
Source: Rummagene, which extracts columns of genes from supplementary tables. Genes are given as human symbols even where the study used another organism, and not in the table's order.

Column: nutrients-10-00356.nxml--Unnamed_0
Caption: type-II or the expression of the SOX9 gene using real-time polymerase chain reaction (RT-PCR) (**Table 1**)  Primer sequences utilized for real time RT-PCR evaluation of gene expressionCollagen type 2SOX9MMP1MMP2MMP3MMP9MMP13IL-6IL-10IL-12GAPDH
Genes (9): IL6 MMP1 MMP13 MMP9 MMP3 MMP2 GAPDH SOX9 IL10
